Paper: PMC11863615
Gene lists read by software from the paper's tables and supplementary files (Rummagene). Names were converted to human gene symbols, whatever the organism studied; row order is not kept.

Column: 40560_2025_Article_783.nxml-Table_2-Unnamed_7
Genes (5): PITPNM3 GRM8 ATP8A1 CNPY1 DLD

Column: 40560_2025_783_MOESM2_ESM.docx-0-Unnamed_8
Genes (27): CSGALNACT1 ARHGAP26 CRISPLD2 MAPKAPK3 ADA2 SPMIP4 GAK CACNA2D2 SEMA3A COL27A1 CYP11B2 HLA-DPB1 CISH LYPD1 FER ZNF385D SLC28A3 DOCK3 COL4A2 SPATS2L URB1 NCKAP5 DSCC1 PAWR CEP128 PACRG ASB15

Column: 40560_2025_783_MOESM2_ESM.docx-1-Unnamed_8
Genes (36): SYBU LIMS2 PITPNM3 GALNT3 GRM8 ADD2 B9D1 NRBF2 GABRB2 CACNG3 CNTN5 CCDC50 KIFAP3 ATP8A1 ACOXL MAGI2 CNPY1 GSE1 SH3TC2 DLD NALCN EFNA5 PYGO1 SEMA5A SELP CLEC16A COA5 DYM OSER1 PRKG1 CCDC102B SELL PAPOLA PCDH15 DENND2B PTPRN2
